Paper: PMC4538698
Gene lists read by software from the paper's tables and supplementary files (Rummagene). Names were converted to human gene symbols, whatever the organism studied; row order is not kept.

Column: v1.xml-Table_1-Gene
Genes (9): BLM BRIP1 ERCC2 ERCC3 PIF1 RECQL RECQL4 RTEL1 WRN

Column: v1.xml-Table_2-Helicase
Genes (10): BLM BRIP1 DDX11 FBH1 PIF1 RECQL RECQL4 RECQL5 RTEL1 WRN
